Source: Rummagene, which extracts columns of genes from supplementary tables. Genes are given as human symbols even where the study used another organism, and not in the table's order.

Genes (9): BGLAP DMP1 MEPE COL1A2 RUNX2 SPP1 COL1A1 IBSP SPARC
Column: IEJ-55-3.nxml--Marker
Caption: technique is a relatively cost‐effective characterization approach. For quantitative protein expression analyses, Western blotting (**4**)  Frequency of gene/transcript and protein markers used as a complementary approach to assay mineralization and differentiation in pulp cell culturesn (%)DSPP/DSPOCNDMP1ALPRUNX2COL1A1OPNBSPOSTERIXBMP‐1 & ‐2ONCOL1A2NESTINMEPEIBSPWNT‐4 & ‐6MMP‐13 & ‐20CBFA

Paper: PMC9303903
